Source: Rummagene, which extracts columns of genes from supplementary tables. Genes are given as human symbols even where the study used another organism, and not in the table's order.

Genes (6): OR1D5, PACRG, RPH3AL, SLC38A1, SS18, ZBED8
Column: 41540_2019_90_MOESM4_ESM.xlsx-BRCA_GeneSets-Unnamed_1398
Caption: of the data, the clusters of co-expression (subsequently referred to as modules, Supplemental Table **2**)  Supplemental Table 2

Genes (6): OR1E1, PADI1, RPS6KL1, SCAND3, SLC39A6, SSB
Column: 41540_2019_90_MOESM4_ESM.xlsx-BRCA_GeneSets-Unnamed_1399
Caption: of the data, the clusters of co-expression (subsequently referred to as modules, Supplemental Table **2**)  Supplemental Table 2

Genes (5): OR1E2, PADI3, SLC39A11, SSBP1, ZBTB6
Column: 41540_2019_90_MOESM4_ESM.xlsx-BRCA_GeneSets-Unnamed_1400
Caption: of the data, the clusters of co-expression (subsequently referred to as modules, Supplemental Table **2**)  Supplemental Table 2

Genes (6): OR1F1, PAGE1, RREB1, SLC40A1, SSBP2, ZBTB11
Column: 41540_2019_90_MOESM4_ESM.xlsx-BRCA_GeneSets-Unnamed_1401
Caption: of the data, the clusters of co-expression (subsequently referred to as modules, Supplemental Table **2**)  Supplemental Table 2

Genes (5): ITPRID2, METTL25B, PAGE4, SLC44A4, ZC3H15
Column: 41540_2019_90_MOESM4_ESM.xlsx-BRCA_GeneSets-Unnamed_1402
Caption: of the data, the clusters of co-expression (subsequently referred to as modules, Supplemental Table **2**)  Supplemental Table 2

Genes (6): OR1G1, PAK5, RSPH1, SLC44A5, SSR3, ZCCHC8
Column: 41540_2019_90_MOESM4_ESM.xlsx-BRCA_GeneSets-Unnamed_1403
Caption: of the data, the clusters of co-expression (subsequently referred to as modules, Supplemental Table **2**)  Supplemental Table 2

Genes (5): OR2B2, PAOX, RSPH4A, SLC45A1, SSR4
Column: 41540_2019_90_MOESM4_ESM.xlsx-BRCA_GeneSets-Unnamed_1404
Caption: of the data, the clusters of co-expression (subsequently referred to as modules, Supplemental Table **2**)  Supplemental Table 2

Genes (6): OR2C1, PAPPA2, RSPH9, SLC46A1, SSX2IP, ZCCHC9
Column: 41540_2019_90_MOESM4_ESM.xlsx-BRCA_GeneSets-Unnamed_1405
Caption: of the data, the clusters of co-expression (subsequently referred to as modules, Supplemental Table **2**)  Supplemental Table 2

Genes (6): OR2F2, PATE2, RTN2, SLC48A1, ST7L, ZCCHC10
Column: 41540_2019_90_MOESM4_ESM.xlsx-BRCA_GeneSets-Unnamed_1406
Caption: of the data, the clusters of co-expression (subsequently referred to as modules, Supplemental Table **2**)  Supplemental Table 2

Genes (5): PAX1, RTN4RL1, SLITRK6, STAG1, ZCRB1
Column: 41540_2019_90_MOESM4_ESM.xlsx-BRCA_GeneSets-Unnamed_1407
Caption: of the data, the clusters of co-expression (subsequently referred to as modules, Supplemental Table **2**)  Supplemental Table 2

Genes (6): OR2H1, PAX3, RUFY1, SMIM1, STAG2, ZDBF2
Column: 41540_2019_90_MOESM4_ESM.xlsx-BRCA_GeneSets-Unnamed_1408
Caption: of the data, the clusters of co-expression (subsequently referred to as modules, Supplemental Table **2**)  Supplemental Table 2

Genes (6): OR2H2, PAX4, RXRA, SMIM14, STAR, ZDHHC6
Column: 41540_2019_90_MOESM4_ESM.xlsx-BRCA_GeneSets-Unnamed_1409
Caption: of the data, the clusters of co-expression (subsequently referred to as modules, Supplemental Table **2**)  Supplemental Table 2

Genes (6): OR2J3, PAX8, S100A14, SMIM34, STK31, ZDHHC23
Column: 41540_2019_90_MOESM4_ESM.xlsx-BRCA_GeneSets-Unnamed_1411
Caption: of the data, the clusters of co-expression (subsequently referred to as modules, Supplemental Table **2**)  Supplemental Table 2

Genes (6): OR2S2, PBOV1, S100A16, SMUG1, STRAP, ZFAND4
Column: 41540_2019_90_MOESM4_ESM.xlsx-BRCA_GeneSets-Unnamed_1412
Caption: of the data, the clusters of co-expression (subsequently referred to as modules, Supplemental Table **2**)  Supplemental Table 2

Genes (5): OR3A3, SAMD11, SNTN, STT3B, ZFP69
Column: 41540_2019_90_MOESM4_ESM.xlsx-BRCA_GeneSets-Unnamed_1415
Caption: of the data, the clusters of co-expression (subsequently referred to as modules, Supplemental Table **2**)  Supplemental Table 2

Genes (5): OR5I1, SAMD15, SNX25, STX12, ZFR
Column: 41540_2019_90_MOESM4_ESM.xlsx-BRCA_GeneSets-Unnamed_1416
Caption: of the data, the clusters of co-expression (subsequently referred to as modules, Supplemental Table **2**)  Supplemental Table 2

Genes (6): OR5V1, PCDHB1, SASH1, SORCS1, STXBP3, ZFX
Column: 41540_2019_90_MOESM4_ESM.xlsx-BRCA_GeneSets-Unnamed_1417
Caption: of the data, the clusters of co-expression (subsequently referred to as modules, Supplemental Table **2**)  Supplemental Table 2

Genes (5): OR6A2, PCDHGA1, SAXO1, SORD, SUCLG1
Column: 41540_2019_90_MOESM4_ESM.xlsx-BRCA_GeneSets-Unnamed_1418
Caption: of the data, the clusters of co-expression (subsequently referred to as modules, Supplemental Table **2**)  Supplemental Table 2

Genes (5): OR7A5, SAXO2, SP5, SUDS3, ZFYVE16
Column: 41540_2019_90_MOESM4_ESM.xlsx-BRCA_GeneSets-Unnamed_1419
Caption: of the data, the clusters of co-expression (subsequently referred to as modules, Supplemental Table **2**)  Supplemental Table 2

Genes (6): OR7A17, PCDHGA11, SBSPON, SPA17, SUMO1, ZMIZ1
Column: 41540_2019_90_MOESM4_ESM.xlsx-BRCA_GeneSets-Unnamed_1420
Caption: of the data, the clusters of co-expression (subsequently referred to as modules, Supplemental Table **2**)  Supplemental Table 2

Genes (6): OR7C1, PCDHGB5, SC5D, SPACA9, SUMO3, ZMYM1
Column: 41540_2019_90_MOESM4_ESM.xlsx-BRCA_GeneSets-Unnamed_1421
Caption: of the data, the clusters of co-expression (subsequently referred to as modules, Supplemental Table **2**)  Supplemental Table 2

Genes (5): PCSK2, SCGB1D2, SPATA4, SYNJ1, ZNF24
Column: 41540_2019_90_MOESM4_ESM.xlsx-BRCA_GeneSets-Unnamed_1425
Caption: of the data, the clusters of co-expression (subsequently referred to as modules, Supplemental Table **2**)  Supplemental Table 2

Genes (6): OR7E24, PDC, SCGB2A1, SPATA6, TAF5, ZNF26
Column: 41540_2019_90_MOESM4_ESM.xlsx-BRCA_GeneSets-Unnamed_1426
Caption: of the data, the clusters of co-expression (subsequently referred to as modules, Supplemental Table **2**)  Supplemental Table 2

Genes (6): OR10C1, PDE6A, SCGN, SPDEF, TAF11, ZNF41
Column: 41540_2019_90_MOESM4_ESM.xlsx-BRCA_GeneSets-Unnamed_1430
Caption: of the data, the clusters of co-expression (subsequently referred to as modules, Supplemental Table **2**)  Supplemental Table 2

Genes (6): OR10H1, PDE6G, SCNN1A, SPEF1, TAF13, ZNF75D
Column: 41540_2019_90_MOESM4_ESM.xlsx-BRCA_GeneSets-Unnamed_1431
Caption: of the data, the clusters of co-expression (subsequently referred to as modules, Supplemental Table **2**)  Supplemental Table 2

Genes (6): OR10H2, PDHA2, SCNN1D, SPEF2, TANC1, ZNF84
Column: 41540_2019_90_MOESM4_ESM.xlsx-BRCA_GeneSets-Unnamed_1432
Caption: of the data, the clusters of co-expression (subsequently referred to as modules, Supplemental Table **2**)  Supplemental Table 2

Genes (5): OR10H3, SCUBE2, SPHK2, TANK, ZNF92
Column: 41540_2019_90_MOESM4_ESM.xlsx-BRCA_GeneSets-Unnamed_1433
Caption: of the data, the clusters of co-expression (subsequently referred to as modules, Supplemental Table **2**)  Supplemental Table 2

Genes (6): OR10J1, PDX1, SDC4, SPICE1, TAOK3, ZNF140
Column: 41540_2019_90_MOESM4_ESM.xlsx-BRCA_GeneSets-Unnamed_1434
Caption: of the data, the clusters of co-expression (subsequently referred to as modules, Supplemental Table **2**)  Supplemental Table 2

Genes (6): OR11A1, PDYN, SDR16C5, SPINT1, TARS3, ZNF143
Column: 41540_2019_90_MOESM4_ESM.xlsx-BRCA_GeneSets-Unnamed_1435
Caption: of the data, the clusters of co-expression (subsequently referred to as modules, Supplemental Table **2**)  Supplemental Table 2

Genes (5): NHERF4, OR12D2, SEC14L2, SPOPL, ZNF184
Column: 41540_2019_90_MOESM4_ESM.xlsx-BRCA_GeneSets-Unnamed_1436
Caption: of the data, the clusters of co-expression (subsequently referred to as modules, Supplemental Table **2**)  Supplemental Table 2

Genes (6): OR12D3, PDZD7, SEC16A, SPR, TASP1, ZNF195
Column: 41540_2019_90_MOESM4_ESM.xlsx-BRCA_GeneSets-Unnamed_1437
Caption: of the data, the clusters of co-expression (subsequently referred to as modules, Supplemental Table **2**)  Supplemental Table 2

Genes (6): OR51E2, PEG3, SEC16B, SPRED2, TBC1D8, ZNF214
Column: 41540_2019_90_MOESM4_ESM.xlsx-BRCA_GeneSets-Unnamed_1438
Caption: of the data, the clusters of co-expression (subsequently referred to as modules, Supplemental Table **2**)  Supplemental Table 2

Genes (5): OR52A1, SELENBP1, SPRYD3, TBC1D12, ZNF267
Column: 41540_2019_90_MOESM4_ESM.xlsx-BRCA_GeneSets-Unnamed_1439
Caption: of the data, the clusters of co-expression (subsequently referred to as modules, Supplemental Table **2**)  Supplemental Table 2

Genes (6): OTC, PEX5L, SEMA3C, SPTLC3, TBC1D15, ZNF268
Column: 41540_2019_90_MOESM4_ESM.xlsx-BRCA_GeneSets-Unnamed_1440
Caption: of the data, the clusters of co-expression (subsequently referred to as modules, Supplemental Table **2**)  Supplemental Table 2

Genes (6): OTOR, PF4, SEMA3F, SPTSSB, TBC1D19, ZNF280C
Column: 41540_2019_90_MOESM4_ESM.xlsx-BRCA_GeneSets-Unnamed_1441
Caption: of the data, the clusters of co-expression (subsequently referred to as modules, Supplemental Table **2**)  Supplemental Table 2

Genes (5): OVGP1, PF4V1, SEMA4B, SRARP, TBC1D23
Column: 41540_2019_90_MOESM4_ESM.xlsx-BRCA_GeneSets-Unnamed_1442
Caption: of the data, the clusters of co-expression (subsequently referred to as modules, Supplemental Table **2**)  Supplemental Table 2

Genes (5): P2RX2, PFKFB1, SERHL2, SREBF1, TBCA
Column: 41540_2019_90_MOESM4_ESM.xlsx-BRCA_GeneSets-Unnamed_1443
Caption: of the data, the clusters of co-expression (subsequently referred to as modules, Supplemental Table **2**)  Supplemental Table 2

Genes (5): NOAZFP, P2RX6, PGA5, SRR, TBCCD1
Column: 41540_2019_90_MOESM4_ESM.xlsx-BRCA_GeneSets-Unnamed_1444
Caption: of the data, the clusters of co-expression (subsequently referred to as modules, Supplemental Table **2**)  Supplemental Table 2

Genes (5): P2RY1, PGK2, SERINC3, SSBP4, TBK1
Column: 41540_2019_90_MOESM4_ESM.xlsx-BRCA_GeneSets-Unnamed_1445
Caption: of the data, the clusters of co-expression (subsequently referred to as modules, Supplemental Table **2**)  Supplemental Table 2

Genes (6): P2RY4, PGLYRP1, SERP2, SSH3, TBL1XR1, ZNF555
Column: 41540_2019_90_MOESM4_ESM.xlsx-BRCA_GeneSets-Unnamed_1446
Caption: of the data, the clusters of co-expression (subsequently referred to as modules, Supplemental Table **2**)  Supplemental Table 2

Genes (5): PACRG, PGLYRP4, SERPINA1, TCERG1, ZNF561
Column: 41540_2019_90_MOESM4_ESM.xlsx-BRCA_GeneSets-Unnamed_1447
Caption: of the data, the clusters of co-expression (subsequently referred to as modules, Supplemental Table **2**)  Supplemental Table 2

Genes (6): PADI1, PHF24, SERPINA3, SSTR2, TCF12, ZNF567
Column: 41540_2019_90_MOESM4_ESM.xlsx-BRCA_GeneSets-Unnamed_1448
Caption: of the data, the clusters of co-expression (subsequently referred to as modules, Supplemental Table **2**)  Supplemental Table 2

Genes (6): PADI3, PHKG1, SERPINA5, ST6GALNAC2, TCHP, ZNF605
Column: 41540_2019_90_MOESM4_ESM.xlsx-BRCA_GeneSets-Unnamed_1449
Caption: of the data, the clusters of co-expression (subsequently referred to as modules, Supplemental Table **2**)  Supplemental Table 2

Genes (5): PAGE1, PHOX2A, SERPINA6, TCTN3, ZNF624
Column: 41540_2019_90_MOESM4_ESM.xlsx-BRCA_GeneSets-Unnamed_1450
Caption: of the data, the clusters of co-expression (subsequently referred to as modules, Supplemental Table **2**)  Supplemental Table 2

Genes (6): PAGE4, PHOX2B, SERPINB6, STARD10, TDG, ZNF644
Column: 41540_2019_90_MOESM4_ESM.xlsx-BRCA_GeneSets-Unnamed_1451
Caption: of the data, the clusters of co-expression (subsequently referred to as modules, Supplemental Table **2**)  Supplemental Table 2

Genes (5): PAK5, PIGL, SERPINC1, TDP2, ZNF654
Column: 41540_2019_90_MOESM4_ESM.xlsx-BRCA_GeneSets-Unnamed_1452
Caption: of the data, the clusters of co-expression (subsequently referred to as modules, Supplemental Table **2**)  Supplemental Table 2

Genes (5): PAOX, PIP5K1B, SERTAD3, STC1, TET2
Column: 41540_2019_90_MOESM4_ESM.xlsx-BRCA_GeneSets-Unnamed_1453
Caption: of the data, the clusters of co-expression (subsequently referred to as modules, Supplemental Table **2**)  Supplemental Table 2

Genes (6): PAPPA2, PIWIL1, SFT2D3, STC2, TFCP2, ZNF675
Column: 41540_2019_90_MOESM4_ESM.xlsx-BRCA_GeneSets-Unnamed_1454
Caption: of the data, the clusters of co-expression (subsequently referred to as modules, Supplemental Table **2**)  Supplemental Table 2

Genes (5): PATE2, PIWIL2, SFTPD, STEAP1, TFDP2
Column: 41540_2019_90_MOESM4_ESM.xlsx-BRCA_GeneSets-Unnamed_1455
Caption: of the data, the clusters of co-expression (subsequently referred to as modules, Supplemental Table **2**)  Supplemental Table 2

Genes (6): PAX1, PKDREJ, SFXN1, STEAP2, TFG, ZNHIT6
Column: 41540_2019_90_MOESM4_ESM.xlsx-BRCA_GeneSets-Unnamed_1456
Caption: of the data, the clusters of co-expression (subsequently referred to as modules, Supplemental Table **2**)  Supplemental Table 2

Genes (6): PAX3, PKLR, SFXN2, STH, TGOLN2, ZNRF2
Column: 41540_2019_90_MOESM4_ESM.xlsx-BRCA_GeneSets-Unnamed_1457
Caption: of the data, the clusters of co-expression (subsequently referred to as modules, Supplemental Table **2**)  Supplemental Table 2

Genes (6): PAX4, PKNOX2, SFXN5, STK32B, THAP2, ZRANB1
Column: 41540_2019_90_MOESM4_ESM.xlsx-BRCA_GeneSets-Unnamed_1458
Caption: of the data, the clusters of co-expression (subsequently referred to as modules, Supplemental Table **2**)  Supplemental Table 2

Genes (6): PAX6, PLA2G1B, SGSM1, STK36, THAP5, ZRANB2
Column: 41540_2019_90_MOESM4_ESM.xlsx-BRCA_GeneSets-Unnamed_1459
Caption: of the data, the clusters of co-expression (subsequently referred to as modules, Supplemental Table **2**)  Supplemental Table 2

Genes (6): PAX7, PLA2G2E, SH2D4A, STK39, THAP6, ZSCAN29
Column: 41540_2019_90_MOESM4_ESM.xlsx-BRCA_GeneSets-Unnamed_1460
Caption: of the data, the clusters of co-expression (subsequently referred to as modules, Supplemental Table **2**)  Supplemental Table 2

Genes (6): PAX8, PLA2G2F, SH3BGRL, STMN3, THAP9, ZSCAN31
Column: 41540_2019_90_MOESM4_ESM.xlsx-BRCA_GeneSets-Unnamed_1461
Caption: of the data, the clusters of co-expression (subsequently referred to as modules, Supplemental Table **2**)  Supplemental Table 2

Genes (5): PCBP4, PLAC1, STON2, THAP10, ZYG11B
Column: 41540_2019_90_MOESM4_ESM.xlsx-BRCA_GeneSets-Unnamed_1463
Caption: of the data, the clusters of co-expression (subsequently referred to as modules, Supplemental Table **2**)  Supplemental Table 2

Genes (5): PCDH11X, SH3GLB2, STOX1, THG1L, ZZZ3
Column: 41540_2019_90_MOESM4_ESM.xlsx-BRCA_GeneSets-Unnamed_1464
Caption: of the data, the clusters of co-expression (subsequently referred to as modules, Supplemental Table **2**)  Supplemental Table 2

Genes (5): PCDHB1, PLPPR1, SHPK, STS, TIA1
Column: 41540_2019_90_MOESM4_ESM.xlsx-BRCA_GeneSets-Unnamed_1467
Caption: of the data, the clusters of co-expression (subsequently referred to as modules, Supplemental Table **2**)  Supplemental Table 2

Genes (5): PCDHGA1, PLSCR2, SHROOM2, STX18, TIAL1
Column: 41540_2019_90_MOESM4_ESM.xlsx-BRCA_GeneSets-Unnamed_1468
Caption: of the data, the clusters of co-expression (subsequently referred to as modules, Supplemental Table **2**)  Supplemental Table 2

Genes (5): PCSK1, PNLIPRP1, SIGLEC15, SUOX, TM2D1
Column: 41540_2019_90_MOESM4_ESM.xlsx-BRCA_GeneSets-Unnamed_1474
Caption: of the data, the clusters of co-expression (subsequently referred to as modules, Supplemental Table **2**)  Supplemental Table 2

Genes (5): PCSK2, PNLIPRP2, SLC1A1, SUSD3, TM2D3
Column: 41540_2019_90_MOESM4_ESM.xlsx-BRCA_GeneSets-Unnamed_1475
Caption: of the data, the clusters of co-expression (subsequently referred to as modules, Supplemental Table **2**)  Supplemental Table 2

Genes (5): PDE1C, POLG, SLC1A4, SYBU, TMA16
Column: 41540_2019_90_MOESM4_ESM.xlsx-BRCA_GeneSets-Unnamed_1477
Caption: of the data, the clusters of co-expression (subsequently referred to as modules, Supplemental Table **2**)  Supplemental Table 2

Genes (5): PDE6A, PON1, SLC4A7, SYNC, TMED7
Column: 41540_2019_90_MOESM4_ESM.xlsx-BRCA_GeneSets-Unnamed_1480
Caption: of the data, the clusters of co-expression (subsequently referred to as modules, Supplemental Table **2**)  Supplemental Table 2

Genes (5): PDE6G, POPDC3, RXYLT1, SLC4A8, SYNE4
Column: 41540_2019_90_MOESM4_ESM.xlsx-BRCA_GeneSets-Unnamed_1481
Caption: of the data, the clusters of co-expression (subsequently referred to as modules, Supplemental Table **2**)  Supplemental Table 2

Genes (5): PDHA2, POU3F1, SLC5A10, SYNGR2, TMEM9B
Column: 41540_2019_90_MOESM4_ESM.xlsx-BRCA_GeneSets-Unnamed_1482
Caption: of the data, the clusters of co-expression (subsequently referred to as modules, Supplemental Table **2**)  Supplemental Table 2

Genes (5): PDX1, POU4F2, SLC7A8, SYT1, TMEM14B
Column: 41540_2019_90_MOESM4_ESM.xlsx-BRCA_GeneSets-Unnamed_1484
Caption: of the data, the clusters of co-expression (subsequently referred to as modules, Supplemental Table **2**)  Supplemental Table 2

Genes (5): PDYN, POU4F3, SLC7A13, SYT9, TMEM14C
Column: 41540_2019_90_MOESM4_ESM.xlsx-BRCA_GeneSets-Unnamed_1485
Caption: of the data, the clusters of co-expression (subsequently referred to as modules, Supplemental Table **2**)  Supplemental Table 2

Genes (5): NHERF1, NHERF4, PPBP, SYT12, TMEM33
Column: 41540_2019_90_MOESM4_ESM.xlsx-BRCA_GeneSets-Unnamed_1486
Caption: of the data, the clusters of co-expression (subsequently referred to as modules, Supplemental Table **2**)  Supplemental Table 2

Genes (5): PEG3, PPEF2, SLC12A2, SYTL1, TMEM41B
Column: 41540_2019_90_MOESM4_ESM.xlsx-BRCA_GeneSets-Unnamed_1488
Caption: of the data, the clusters of co-expression (subsequently referred to as modules, Supplemental Table **2**)  Supplemental Table 2

Genes (5): PEX5L, PPP1R14D, SLC16A5, SYTL4, TMEM50B
Column: 41540_2019_90_MOESM4_ESM.xlsx-BRCA_GeneSets-Unnamed_1490
Caption: of the data, the clusters of co-expression (subsequently referred to as modules, Supplemental Table **2**)  Supplemental Table 2

Genes (5): PF4, PPP1R17, SLC16A6, SYTL5, TLCD4
Column: 41540_2019_90_MOESM4_ESM.xlsx-BRCA_GeneSets-Unnamed_1491
Caption: of the data, the clusters of co-expression (subsequently referred to as modules, Supplemental Table **2**)  Supplemental Table 2

Genes (5): PFKFB1, PPP2R5D, SLC19A2, TACC2, TMEM62
Column: 41540_2019_90_MOESM4_ESM.xlsx-BRCA_GeneSets-Unnamed_1493
Caption: of the data, the clusters of co-expression (subsequently referred to as modules, Supplemental Table **2**)  Supplemental Table 2

Genes (5): PGA5, PPY, SLC22A4, TADA2B, TMEM87A
Column: 41540_2019_90_MOESM4_ESM.xlsx-BRCA_GeneSets-Unnamed_1494
Caption: of the data, the clusters of co-expression (subsequently referred to as modules, Supplemental Table **2**)  Supplemental Table 2

Genes (5): PGLYRP1, PRAMEF1, SLC67A1, TAL2, TMEM131
Column: 41540_2019_90_MOESM4_ESM.xlsx-BRCA_GeneSets-Unnamed_1496
Caption: of the data, the clusters of co-expression (subsequently referred to as modules, Supplemental Table **2**)  Supplemental Table 2

Genes (5): PHF24, PRAMEF12, SLC23A1, TAPT1, TMEM165
Column: 41540_2019_90_MOESM4_ESM.xlsx-BRCA_GeneSets-Unnamed_1498
Caption: of the data, the clusters of co-expression (subsequently referred to as modules, Supplemental Table **2**)  Supplemental Table 2

Genes (5): PHOX2A, PRB4, SLC25A4, TBC1D9B, TMEM167B
Column: 41540_2019_90_MOESM4_ESM.xlsx-BRCA_GeneSets-Unnamed_1500
Caption: of the data, the clusters of co-expression (subsequently referred to as modules, Supplemental Table **2**)  Supplemental Table 2

Genes (5): PHOX2B, PRDM5, SLC25A12, TBC1D10A, TMEM182
Column: 41540_2019_90_MOESM4_ESM.xlsx-BRCA_GeneSets-Unnamed_1501
Caption: of the data, the clusters of co-expression (subsequently referred to as modules, Supplemental Table **2**)  Supplemental Table 2

Genes (5): PIGL, PRDM9, SLC25A21, TBC1D14, TMEM184C
Column: 41540_2019_90_MOESM4_ESM.xlsx-BRCA_GeneSets-Unnamed_1502
Caption: of the data, the clusters of co-expression (subsequently referred to as modules, Supplemental Table **2**)  Supplemental Table 2

Genes (5): PIP5K1B, PRDM14, SLC25A25, TBC1D30, TMEM187
Column: 41540_2019_90_MOESM4_ESM.xlsx-BRCA_GeneSets-Unnamed_1503
Caption: of the data, the clusters of co-expression (subsequently referred to as modules, Supplemental Table **2**)  Supplemental Table 2

Genes (5): PIWIL1, PRG3, SLC25A29, TBL1Y, TMEM192
Column: 41540_2019_90_MOESM4_ESM.xlsx-BRCA_GeneSets-Unnamed_1504
Caption: of the data, the clusters of co-expression (subsequently referred to as modules, Supplemental Table **2**)  Supplemental Table 2

Genes (5): PIWIL2, PRKACG, SLC25A35, TBX3, TMEM263
Column: 41540_2019_90_MOESM4_ESM.xlsx-BRCA_GeneSets-Unnamed_1505
Caption: of the data, the clusters of co-expression (subsequently referred to as modules, Supplemental Table **2**)  Supplemental Table 2

Genes (5): PKDREJ, PRKAR2A, SLC26A3, TBX22, TMLHE
Column: 41540_2019_90_MOESM4_ESM.xlsx-BRCA_GeneSets-Unnamed_1506
Caption: of the data, the clusters of co-expression (subsequently referred to as modules, Supplemental Table **2**)  Supplemental Table 2

Genes (5): PKLR, PRKCE, SLC27A2, TC2N, TMOD3
Column: 41540_2019_90_MOESM4_ESM.xlsx-BRCA_GeneSets-Unnamed_1507
Caption: of the data, the clusters of co-expression (subsequently referred to as modules, Supplemental Table **2**)  Supplemental Table 2

Genes (5): PKNOX2, PRKCG, SLC29A3, TCEA2, TMTC3
Column: 41540_2019_90_MOESM4_ESM.xlsx-BRCA_GeneSets-Unnamed_1508
Caption: of the data, the clusters of co-expression (subsequently referred to as modules, Supplemental Table **2**)  Supplemental Table 2

Genes (5): PLA2G1B, PRKG2, SLC30A1, TCEA3, TMX1
Column: 41540_2019_90_MOESM4_ESM.xlsx-BRCA_GeneSets-Unnamed_1509
Caption: of the data, the clusters of co-expression (subsequently referred to as modules, Supplemental Table **2**)  Supplemental Table 2

Genes (5): PLA2G2E, PRKN, SLC30A8, TCEAL1, TNKS2
Column: 41540_2019_90_MOESM4_ESM.xlsx-BRCA_GeneSets-Unnamed_1510
Caption: of the data, the clusters of co-expression (subsequently referred to as modules, Supplemental Table **2**)  Supplemental Table 2

Genes (5): PLA2G2F, PRL, SLC35A3, TCEAL3, TOMM70
Column: 41540_2019_90_MOESM4_ESM.xlsx-BRCA_GeneSets-Unnamed_1511
Caption: of the data, the clusters of co-expression (subsequently referred to as modules, Supplemental Table **2**)  Supplemental Table 2

Genes (5): PLA2G5, PRLH, SLC35D2, TCEAL4, TOP2B
Column: 41540_2019_90_MOESM4_ESM.xlsx-BRCA_GeneSets-Unnamed_1512
Caption: of the data, the clusters of co-expression (subsequently referred to as modules, Supplemental Table **2**)  Supplemental Table 2

Genes (5): PLAC1, PRM1, SLC35E3, TCERG1L, TOPBP1
Column: 41540_2019_90_MOESM4_ESM.xlsx-BRCA_GeneSets-Unnamed_1513
Caption: of the data, the clusters of co-expression (subsequently referred to as modules, Supplemental Table **2**)  Supplemental Table 2

Genes (5): PLEKHG6, PROC, SLC40A1, TESMIN, TRAM1L1
Column: 41540_2019_90_MOESM4_ESM.xlsx-BRCA_GeneSets-Unnamed_1517
Caption: of the data, the clusters of co-expression (subsequently referred to as modules, Supplemental Table **2**)  Supplemental Table 2

Genes (5): PLPPR1, PRODH2, SLC44A4, TEX9, TRAPPC2
Column: 41540_2019_90_MOESM4_ESM.xlsx-BRCA_GeneSets-Unnamed_1518
Caption: of the data, the clusters of co-expression (subsequently referred to as modules, Supplemental Table **2**)  Supplemental Table 2

Genes (5): PLSCR2, PROP1, SAXO5, SLC44A5, TRAPPC2B
Column: 41540_2019_90_MOESM4_ESM.xlsx-BRCA_GeneSets-Unnamed_1519
Caption: of the data, the clusters of co-expression (subsequently referred to as modules, Supplemental Table **2**)  Supplemental Table 2

Genes (5): PMEL, PRPH, SLC46A1, TFAP2B, TRAPPC13
Column: 41540_2019_90_MOESM4_ESM.xlsx-BRCA_GeneSets-Unnamed_1521
Caption: of the data, the clusters of co-expression (subsequently referred to as modules, Supplemental Table **2**)  Supplemental Table 2

Genes (5): PMFBP1, PRPH2, SLC48A1, TFF1, TRIAP1
Column: 41540_2019_90_MOESM4_ESM.xlsx-BRCA_GeneSets-Unnamed_1522
Caption: of the data, the clusters of co-expression (subsequently referred to as modules, Supplemental Table **2**)  Supplemental Table 2

Genes (5): PMP2, PRPS1L1, SLITRK6, TFF3, TRIM6-TRIM34
Column: 41540_2019_90_MOESM4_ESM.xlsx-BRCA_GeneSets-Unnamed_1523
Caption: of the data, the clusters of co-expression (subsequently referred to as modules, Supplemental Table **2**)  Supplemental Table 2

Genes (5): PNLIPRP2, PRSS2, SMIM22, THNSL2, TRIM44
Column: 41540_2019_90_MOESM4_ESM.xlsx-BRCA_GeneSets-Unnamed_1526
Caption: of the data, the clusters of co-expression (subsequently referred to as modules, Supplemental Table **2**)  Supplemental Table 2

Genes (5): POLG, PRSS3, SMUG1, THSD4, TRIP12
Column: 41540_2019_90_MOESM4_ESM.xlsx-BRCA_GeneSets-Unnamed_1528
Caption: of the data, the clusters of co-expression (subsequently referred to as modules, Supplemental Table **2**)  Supplemental Table 2

Genes (5): POPDC3, PRSS53, SNTN, TJP3, TRNT1
Column: 41540_2019_90_MOESM4_ESM.xlsx-BRCA_GeneSets-Unnamed_1532
Caption: of the data, the clusters of co-expression (subsequently referred to as modules, Supplemental Table **2**)  Supplemental Table 2

Genes (5): POU3F1, PRTN3, SNX25, TKFC, TRPM7
Column: 41540_2019_90_MOESM4_ESM.xlsx-BRCA_GeneSets-Unnamed_1533
Caption: of the data, the clusters of co-expression (subsequently referred to as modules, Supplemental Table **2**)  Supplemental Table 2

Genes (5): POU3F4, PRX, SORCS1, TLE3, TRUB1
Column: 41540_2019_90_MOESM4_ESM.xlsx-BRCA_GeneSets-Unnamed_1534
Caption: of the data, the clusters of co-expression (subsequently referred to as modules, Supplemental Table **2**)  Supplemental Table 2

Genes (5): POU4F2, PRY, SORD, TLE6, TSC22D2
Column: 41540_2019_90_MOESM4_ESM.xlsx-BRCA_GeneSets-Unnamed_1535
Caption: of the data, the clusters of co-expression (subsequently referred to as modules, Supplemental Table **2**)  Supplemental Table 2

Genes (5): POU4F3, PSG1, SORL1, TM7SF3, TSG101
Column: 41540_2019_90_MOESM4_ESM.xlsx-BRCA_GeneSets-Unnamed_1536
Caption: of the data, the clusters of co-expression (subsequently referred to as modules, Supplemental Table **2**)  Supplemental Table 2

Genes (5): PPBP, PSG2, SP5, TMBIM4, TSN
Column: 41540_2019_90_MOESM4_ESM.xlsx-BRCA_GeneSets-Unnamed_1537
Caption: of the data, the clusters of co-expression (subsequently referred to as modules, Supplemental Table **2**)  Supplemental Table 2

Genes (5): PPEF2, PSG5, SPACA9, TMC4, TSPAN5
Column: 41540_2019_90_MOESM4_ESM.xlsx-BRCA_GeneSets-Unnamed_1539
Caption: of the data, the clusters of co-expression (subsequently referred to as modules, Supplemental Table **2**)  Supplemental Table 2

Genes (5): IFT70A, PPM1E, PSG6, SPAG8, TMC5
Column: 41540_2019_90_MOESM4_ESM.xlsx-BRCA_GeneSets-Unnamed_1540
Caption: of the data, the clusters of co-expression (subsequently referred to as modules, Supplemental Table **2**)  Supplemental Table 2

Genes (5): PPP2R5D, PSORS1C2, SPATA6L, TMEM45B, TUBGCP5
Column: 41540_2019_90_MOESM4_ESM.xlsx-BRCA_GeneSets-Unnamed_1545
Caption: of the data, the clusters of co-expression (subsequently referred to as modules, Supplemental Table **2**)  Supplemental Table 2

Genes (5): PPY, PTCH2, SPATA17, TMEM53, TVP23C
Column: 41540_2019_90_MOESM4_ESM.xlsx-BRCA_GeneSets-Unnamed_1546
Caption: of the data, the clusters of co-expression (subsequently referred to as modules, Supplemental Table **2**)  Supplemental Table 2

Genes (5): PRAMEF1, PTGDR2, SPDEF, TMEM80, TXLNB
Column: 41540_2019_90_MOESM4_ESM.xlsx-BRCA_GeneSets-Unnamed_1548
Caption: of the data, the clusters of co-expression (subsequently referred to as modules, Supplemental Table **2**)  Supplemental Table 2

Genes (5): PRB1, PTPN5, SPHK2, TMEM125, UBA2
Column: 41540_2019_90_MOESM4_ESM.xlsx-BRCA_GeneSets-Unnamed_1551
Caption: of the data, the clusters of co-expression (subsequently referred to as modules, Supplemental Table **2**)  Supplemental Table 2

Genes (5): PRB4, PTPRH, SPICE1, TMEM128, UBA5
Column: 41540_2019_90_MOESM4_ESM.xlsx-BRCA_GeneSets-Unnamed_1552
Caption: of the data, the clusters of co-expression (subsequently referred to as modules, Supplemental Table **2**)  Supplemental Table 2

Genes (5): PRDM5, PTPRN, SPINT1, TMEM135, UBE2A
Column: 41540_2019_90_MOESM4_ESM.xlsx-BRCA_GeneSets-Unnamed_1553
Caption: of the data, the clusters of co-expression (subsequently referred to as modules, Supplemental Table **2**)  Supplemental Table 2

Genes (5): PRDM9, PTPRR, SPOPL, TLCD5, UBE2B
Column: 41540_2019_90_MOESM4_ESM.xlsx-BRCA_GeneSets-Unnamed_1554
Caption: of the data, the clusters of co-expression (subsequently referred to as modules, Supplemental Table **2**)  Supplemental Table 2

Genes (5): PRDM14, PZP, SPR, TMEM144, UBE2D1
Column: 41540_2019_90_MOESM4_ESM.xlsx-BRCA_GeneSets-Unnamed_1555
Caption: of the data, the clusters of co-expression (subsequently referred to as modules, Supplemental Table **2**)  Supplemental Table 2

Paper: PMC6459838 (part 18 of 35)
